Gene lists read by software from the paper's tables and supplementary files (Rummagene). Names were converted to human gene symbols, whatever the organism studied; row order is not kept.

Genes (17): ERVW-1, CGB3, ARRDC3, EGR1, TNFRSF1B, CGB5, ERVFRD-1, CGB8, ERVV-2, DUSP15, CYP19A1, DIO3, CGA, IFIT1, ZNF442, MX1, SLC16A14
Column: jvi.01824-24.nxml-TABLE_1-Gene

Genes (180): GDF15, OAS1, FOXS1, CDA, ZFP36, NPPA, TULP2, ZC3HAV1, RIGI, CXCL3, SH2D5, PLAUR, TFEB, UBE2L6, ATF3, IFNL3, TAFA3, TRIM14, SLC9A2, GCNT3, ZDHHC11B, CR1L, WDR38, IRF1, ZNF460, LY6E, HELZ2, DTX3L, CXCR4, ZNF441, RND3, PML, AOX1, PNPT1, IFI16, FLT4, PLEK2, IL16, CCDC194, BATF2, FGF2, DPF1, RUNX2, MYEOV, SOX15, PLEKHA4, NALF2, SGK1, M1AP, PADI1, APOL2, GEM, SP100, GADD45B, CXCL1, ADCYAP1, ANGPTL6, PARP12, SPACDR, SP110, ADM, EGR1, MAFF, IFNL1, SH3TC1, SHFL, DUSP1, TRIM36, DNMT3L, H4C8, OPRD1, DLL4, JUNB, TEKT2, ZFP92, PPP1R15A, TTLL9, ZNF844, SAMHD1, COL5A3, TNF, SEPTIN4, LTA, STAT1, NLRC5, RRAD, EXOC3L4, MUC4, EDN1, PCLO, CALB1, IFITM2, KCNG3, IRF7, NR1D1, MXD1, FBXO6, PLVAP, ANKRD31, KRT9, ANKRD1, ZNFX1, SLC16A14, KLF4, MYC, IRF9, NGFR, B3GALT2, TRIM25, ETV7, PARP9, VAV1, IL6, ZNF671, EIF2AK2, SLC16A6, ZNF433, LIF, KLF10, CCN1, RBM11, DUSP15, CSRNP1, ATP10A, SLC43A2, MAMLD1, JUN, ARRDC3, MX1, IFNL2, CKMT1B, IL12A, SPRY2, PSMB9, SRMS, CH25H, NUAK2, CYP1A1, UPP1, HERC5, FAT4, CATSPER1, NIPAL4, BST2, C1orf162, ALOXE3, TRIM21, PARP14, AMN, IFITM3, FSD1L, HES7, ZNF442, ESAM, OAS3, FOXF1, NR4A1, IL23A, IFITM1, PLSCR1, TNFRSF8, CITED2, IFIH1, TDRD7, LPAR5, ETS1, STK32A, CREB3L3, WFDC5, LY6K, BATF3, CD274, H2BC11, WNT7A, PTGER4, TXNIP, ZNF593OS, FBXO47, PLK2, DTX1
Column: jvi.01824-24-s0003.pdf-0-ENSG00000197332

Paper: PMC11784093
